Paper: PMC13399431
Gene lists read by software from the paper's tables and supplementary files (Rummagene). Names were converted to human gene symbols, whatever the organism studied; row order is not kept.

Column: v1.xml-TABLE_1-Gene; v2.xml-TABLE_1-Gene
Genes (10): BIRC5 CCNB2 CDK1 DEPDC1 EGFR FN1 KIF2C MAPK1 NID1 TNFSF12
